Paper: PMC7129466
Source: Rummagene, which extracts columns of genes from supplementary tables. Genes are given as human symbols even where the study used another organism, and not in the table's order.

Column: main.nxml--CHEMOKINE
Caption: such regard, neutrophils have been shown to express and produce a variety of chemokines (**Table 1**)  Chemokines that human and murine neutrophils can potentially express and/or produceCXCL1CXCL2/MIP−2αbCXCL3CXCL4cCXCL5CXCL6CXCL8dCXCL9CXCL10CXCL11CXCL12CXCL13cCXCL16CCL2CCL3CCL4CCL5CCL7CCL9CCL12CCL17CCL18CCL19CCL20CCL22
Genes (22): CCL17 CCL18 CCL19 CCL2 CCL20 CCL22 CCL3 CCL4 CCL5 CCL7 CXCL1 CXCL10 CXCL11 CXCL12 CXCL13 CXCL16 CXCL3 CXCL5 CXCL6 CXCL8 CXCL9 PF4
